Paper: PMC6218542
Source: Rummagene, which extracts columns of genes from supplementary tables. Genes are given as human symbols even where the study used another organism, and not in the table's order.

Column: 41598_2018_34642_MOESM1_ESM.xlsx-csfprot-Gene_names
Caption: Dataset 1
Genes (332): OMG, C4B, SLITRK1, CPQ, KRT16, TPI1, NEO1, YWHAZ, PLG, GPLD1, CADM3, MAN1A1, VCAM1, GSN, CADM2, DPP7, CD59, SERPINA1, KLKB1, CHI3L2, BASP1, CLEC3B, PTPRZ1, CBLN3, OPCML, SERPINA3, WFIKKN2, RNASET2, APOD, ATRN, PRNP, SEMA7A, FMOD, CHGB, IGFBP4, TIMP2, AGT, THY1, CRTAC1, LDHB, FSTL4, TGOLN2, C3, PTPRG, CALB1, SPP1, LY6H, MFGE8, IGLON5, MAN2A2, ISLR, PODXL2, PEBP4, ALCAM, CYCS, C9, C2, RTN4R, HEXB, ITIH1, SELENOP, LAMP2, ITIH5, SERPIND1, CADM4, PCOLCE, KLK6, SERPINA7, CDH13, PTPRN, FUCA1, LSAMP, CNTN1, CTSD, SERPINI1, IDS, PARK7, RELN, FUCA2, SEZ6L2, COL6A3, HRG, NEGR1, C6, GOLM1, TNXB, A1BG, TF, PIK3IP1, NRXN3, FBLN5, HBB, RBP4, TMEM132A, PI16, AMBP, CD44, C16orf89, IGFBP2, NPTX1, LYVE1, RNASE1, FGFR1, ALDOC, PTGDS, PLD3, SERPING1, APLP1, CP, NID1, SERPINC1, SERPINF1, CPB2, SERPINA6, APOE, KNG1, APOA4, SEMA3G, CHI3L1, CGREF1, CTBS, COL1A2, APOH, VTN, ROBO1, TNFRSF21, BCAN, PAM, SAA4, SCG3, PCDH1, CPE, B2M, SERPINF2, CADM1, SCG2, GPX3, C1QC, HEXA, LCAT, CTSZ, PTPRD, MEGF10, FSTL1, DKK3, LRP1, LGALS3BP, PEBP1, LRRC4B, VGF, SERPINA4, ORM2, ORM1, PRKCSH, NELL2, F2, EXTL2, DAG1, ACTB, KRT2, VSTM2B, PCSK1N, ALB, ECM1, SLC3A2, FAT2, A2M, SELENBP1, PLXDC2, GLDN, PPIA, FAM3C, CDH2, C4A, KIT, BTD, FGG, IGFBP6, APLP2, AZGP1, KRT5, FBLN2, LMAN2, CNTNAP4, MEGF9, PON1, MANBA, C8G, KRT1, CFI, CLU, GGH, RTN4RL2, TGFBI, VCAN, NTM, CBLN1, ENDOD1, MMP2, GRIA4, CD163, NID2, TPP1, MEGF8, AFM, ITIH2, KRT6C, AGRN, C8B, CST3, NRXN1, CD14, PPIB, C1S, NUCB1, COL18A1, SPARC, HSPA5, FETUB, SOD1, MASP1, LUM, APOA1, PLTP, ITIH4, C1QB, FBLN1, COL6A1, FCGBP, APOM, GAS6, LINGO1, IGFALS, HPX, VSTM2A, APP, ICOSLG, ADAM22, NPC2, CFD, CLSTN1, SPARCL1, CNTNAP2, OGN, IL6ST, VASN, AHSG, FGB, GDA, MCAM, PSAP, ADGRL1, GM2A, APOA2, PLXNB2, ENO1, NRXN2, CNTFR, C5, F12, PGLYRP2, APOB, DSC2, CNTN2, CFB, FGA, PROS1, DNER, NCAN, B4GAT1, C1QA, NCAM2, ENO2, APOC1, NPTXR, ENPP2, LAMC1, SERPINA5, CALR, QSOX1, PTPRS, CD55, GOLIM4, MDH1, AXL, GOT1, CUTA, C7, CACNA2D1, CHL1, SEZ6, CNDP1, EPHA4, C1R, CPVL, L1CAM, IGF2, SEZ6L, NFASC, HSPG2, KRT14, ART3, ALDOA, QPCT, COL1A1, TIMP1, FN1, CHGA, SOD3, NRCAM, PRCP, KRT10, CFH, CTSL, IGFBP7, GC, ATP6AP1, OMD, CTSH, EFEMP1, F5, CANT1, IGSF8, NCAM1, HP, CSF1R, KRT9, LRG1, C8A, TTR, PCDH9, CTSB

Column: 41598_2018_Article_34642.nxml--gene_name
Caption: proteins (p < 0.05) were identified in the CSF compared to the plasma samples (**1**)  A list of the top 10 most significant proteins found in A CSF and B plasma fluidsACHI3L1SERPINA3APODCHI3L2APPFAT2CBLN1CPECNTN2CFBBPRG4SERPINA6CFHSERPINC1CPAPOBHBA1GSNIGHV3-23PEPD
Genes (19): CFH, CP, CHI3L2, APOB, CPE, SERPINC1, SERPINA6, SERPINA3, FAT2, PRG4, CNTN2, GSN, APOD, PEPD, HBA1, APP, CFB, CHI3L1, CBLN1
